Paper: PMC3230576
Gene lists read by software from the paper's tables and supplementary files (Rummagene). Names were converted to human gene symbols, whatever the organism studied; row order is not kept.

Column: 1479-7364-5-5-485.nxml--Gene_name
Caption: deacetylases and consists of seven members which are present in nearly all subcellular compartments. SIRT**1**  List of the members of the sirtuin family in humansSIRT1SIRT2SIRT3SIRT4SIRT5SIRT6SRT7
Genes (6): SIRT1, SIRT2, SIRT3, SIRT4, SIRT5, SIRT6
